Source: Rummagene, which extracts columns of genes from supplementary tables. Genes are given as human symbols even where the study used another organism, and not in the table's order.

Genes (13): ATG9A, BIRC5, CASP2, CNTFR, EYA3, FOXJ3, G3BP1, KCNH2, NNAT, NRCAM, PRRC2B, SEMA4C, TSC22D1
Column: genes-13-02375.nxml--Target
Caption: Most of those genes are frequently dysregulated in cancer (**Table 1**)  Information about the role and main mechanism in cancer cells of miR-708 validated targets expression (shared at least between two databases)BIRC5ATG9ACASP2CNTFRCXL5EYA3FOXJ3G3BP1KCNH2MARCKSLNNATNRCAMPRRC2BSEMA4CTSC22D1

Paper: PMC9777992
